Paper: PMC11884018
Source: Rummagene, which extracts columns of genes from supplementary tables. Genes are given as human symbols even where the study used another organism, and not in the table's order.

Column: 12944_2025_2509_MOESM1_ESM.xlsx-Sheet1-Gene_Target
Genes (6): DGAT2, FOXO1, GPAT3, LIPE, PNPLA2, STAT3
